Source: Rummagene, which extracts columns of genes from supplementary tables. Genes are given as human symbols even where the study used another organism, and not in the table's order.

Genes (11): ABCA7 APOE BIN1 CD2AP CLU CR1 EPHA1 MS4A6A PICALM PTK2B SORL1
Column: pone.0094661.s002.docx-0-GENE
Caption: significance in the Stage 1 IGAP meta-analysis[9], [19] and the 0.5Mb regions around them (**Table S2**)  List of genes that are genome-wide significant in the IGAP stage 1 dataset and the flanking regions which included SNPs either in r2≥0.3 or association p-value≤10-3 whichever covers the largest region. (DOCX)  Click here for additional data file

Genes (15): ABCA7 APOE BIN1 CD2AP CD33 CLU CR1 DSG2 EPHA1 HLA-DRB1 MS4A6A PICALM PTK2B SLC24A4 SORL1
Column: pone.0094661.s009.docx-0-Gene_Name
Caption: and those which are GWAS significant in the Stage 1 analysis are presented in **Table S9**  Gene-wide analysis for genes which show GWAS significant association with AD in the stage 1 IGAP dataset. (DOCX)  Click here for additional data file

Paper: PMC4055488
